Source: Rummagene, which extracts columns of genes from supplementary tables. Genes are given as human symbols even where the study used another organism, and not in the table's order.

Genes (190): KLRC1, CD44, DNAJB1, IL7R, CDC14A, S100A6, TXNIP, PBX4, GZMB, CCL4L2, BCL11B, APBA2, TC2N, MPP7, PAM, S1PR4, NCALD, MYBL1, OPTN, TNIK, SAMD3, SYTL1, YES1, KLRF1, SYTL2, CCL5, TBC1D10C, RASGRP1, HLA-C, PTPN22, KLRD1, PITPNC1, RHOH, PDGFD, CST7, KLRG1, IKZF2, RIPOR2, THEMIS, GZMM, ZAP70, TSPAN5, RUNX3, P2RY8, ANXA1, ABLIM1, LY6E, TLE5, PRKCQ, SPON2, CAMK4, ATP10A, CD247, RAB27A, ITK, ARL4C, GZMH, KLRC4-KLRK1, PLAC8, CD8A, RRAS2, GNG2, ZDHHC20, VAV3, KCNAB2, ATP8A1, VPS37B, FGFBP2, VIM, DTHD1, FOSL2, FYN, STK38, IQGAP2, B3GAT1, MYOM2, PYHIN1, BTG1, PPP2R2B, ID2, STK17B, ADD3, ZBP1, TGFBR3, SCML4, PTPN4, HLA-B, KLRB1, PPP1R16B, KAT2B, MDFIC, RNF19A, TAFA1, CCL4, SLCO3A1, SKAP1, ETS1, SYNE1, DOCK9, BIRC3, SLC16A7, ANXA6, STAT4, CD2, OSBPL5, YPEL1, SYNE2, PRSS23, AREG, IKZF3, SH2D1B, ADGRE5, HIVEP2, TSHZ2, PRF1, SLFN12L, PARP8, KATNAL1, CCDC88C, RASA2, ARHGEF3, SMCHD1, SLFN5, HSPA8, TTC39C, PIP4K2A, CCND3, LINGO2, TUBA4A, NCAM1, GRAP2, CYFIP2, DUSP2, JAKMIP2, TXK, HSH2D, ANTXR2, JAKMIP1, TOX, ANK3, INPP4B, TENT5C, SLC38A1, LEF1, B2M, SYTL3, CYTIP, IRF1, CD7, CBLB, LTB, RORA, PLCB1, PRKCH, FLNA, MYL12A, PZP, CEP78, FNBP1, ARHGAP10, CD69, RAB27B, PRDM1, C11orf21, CNOT6L, ZFYVE28, ARRDC3, DGKD, HLA-A, SSBP3, STK17A, CD96, ACTG1, NKG7, PRR5L, ISG15, ACAP1, GNLY, CPT1A, ARID5B, CEMIP2, CATSPERB, STK39, ITGA4, LCK, S100A4, C1orf21, KLF12, CXCR4, MCTP2
Column: pcbi.1010025.s048.xlsx-Sheet1-gene
Caption: Upregulated DEGs (adjusted p-value < 0.05) of GEP 3 in the microglia of the prefrontal cortex dataset.(XLSX)  Click here for additional data file

Genes (35): KLHL41, EDN3, TPPP3, PCK1, CHGB, IGFBP2, CD59, DEPP1, MSI2, ALDH1A1, GAPDH, CHGA, G6PC2, ADCYAP1, ABCC8, IAPP, FSTL5, C2CD4A, RBP4, IER3, VGF, TSPAN1, CRYBA2, PCSK1, TPPP, SYT16, MAFA, ID3, ETV1, SELENOP, CDKN1C, IGF2, ODC1, ID1, PEG10
Column: pcbi.1010025.s034.xlsx-Sheet1-gene
Caption: of scAAnet, we further applied it to beta cells only and identified two GEPs (**S8A and S8B Fig**)  Upregulated DEGs (adjusted p-value < 0.05) of GEP 1 identified only using beta cells in the pancreatic islet dataset.(XLSX)  Click here for additional data file

Genes (43): RPS15, FTL, PCBP1, RPLP2, SLC2A5, RPL28, FCGBP, RPS24, LYL1, PLEKHA7, HAMP, SPP1, RPS27A, RPS11, ACTB, RPL13A, RPL27A, FTH1, RPS5, HSPA1A, RPL35, S100A8, RPS20, RPL14, RPL32, RPL37A, DDIT4, RPL19, RPS2, SLC11A1, RPS6, RPL13, RPS19, RPS28, HLA-B, ERC2, TPT1, TMEM163, GGACT, APOE, RPL23A, HSP90AB1, APOC1
Column: pcbi.1010025.s049.xlsx-Sheet1-gene
Caption: at the corresponding corner of the simplex. We performed DEG tests for each GEP (S20–**S23**)  Upregulated DEGs (adjusted p-value < 0.05) of GEP 4 in the microglia of the prefrontal cortex dataset.(XLSX)  Click here for additional data file

Genes (54): ELL2, CFAP74, ZNF69, GRID2, CKB, EFCAB13, PDE3B, BASP1, HYI, WNT2B, SFMBT2, CD83, LIPC, DSCAM, OLR1, CHSY3, HPSE, KBTBD12, PLXDC2, NAALADL2, PADI2, PTPRG, SON, NLGN4Y, CTNNA3, NAV2, EFCAB11, SELPLG, CARD11, PTCHD4, IMMP2L, CDH23, MYO1E, GPR137C, SAMSN1, CECR2, UST, ATF7IP2, RTTN, NHSL1, SCMH1, GUCY1A1, ADAMTSL2, ADAMTS17, TRPC1, DPH6, UBE4B, LRMDA, RASGEF1C, GLDN, TRAFD1, SERPINE1, ZMAT1, CACNA1A
Column: pcbi.1010025.s046.xlsx-Sheet1-gene
Caption: at the corresponding corner of the simplex. We performed DEG tests for each GEP (**S20**)  Upregulated DEGs (adjusted p-value < 0.05) of GEP 1 in the microglia of the prefrontal cortex dataset.(XLSX)  Click here for additional data file

Genes (26): CHGB, CDKN1C, ASB9, DEPP1, VGF, SYT16, G6PC2, TPPP3, IAPP, IGFBP2, PEG10, TSPAN1, RBP4, TPPP, ABCC8, EDN3, PCSK1, SELENOP, IGF2, KLHL41, CHGA, PCK1, C2CD4A, MSI2, GAPDH, MAFA
Column: pcbi.1010025.s028.xlsx-Sheet1-gene
Caption: 7 separately. We identified 26 and 84 significantly upregulated genes specific to GEP 2 (**S2 Table**)  Upregulated DEGs (adjusted p-value < 0.05) of GEP 2 in the pancreatic islet dataset.(XLSX)  Click here for additional data file

Genes (111): AHR, SLC2A3, GNA13, STARD13, LYVE1, JDP2, USP36, CD36, HS3ST2, H2BC5, SCN9A, MAFB, THRB, MPPED2, RHOB, PDE4B, HERPUD1, SELENOP, PAPSS2, JUN, CR1, DAPK1, IL12RB2, AFF3, KLHL13, SERINC5, PLAUR, ME1, LGMN, MAN1A1, MTSS1, PMP22, IL7, THBS1, PLTP, SRGN, PID1, MAP3K8, PEAK1, SLC11A1, PDE3A, MARCO, RND3, PARD3, CLEC4E, ITSN1, MCTP1, TEX14, NAMPT, CPM, FOS, GADD45B, NRP1, DUSP1, TTN, SH3BP5, ID2, FGF13, GAS2L3, NR4A2, C5AR1, TNFAIP2, COLEC12, TGFBI, EPB41L3, RGS1, MSR1, HRH1, EYA2, ADAMTS2, SIPA1L1, CREM, RNASE1, RNF144B, FCGR2B, SLC38A6, WWP1, F13A1, TPRG1, MS4A4E, TFRC, BCAS2, P4HA1, SIGLEC1, HSP90AA1, HIF1A, VAV3, HBEGF, H2AC6, SAT1, CD83, CD163, ACSL1, IQGAP2, CPNE8, NR4A1, MS4A4A, RGS2, SLC16A10, MRC1, RGL1, VCAN, INSIG1, SDCBP, FMN1, HSPB1, FAM20A, DPYD, SLC45A4, NUPR1, ANTXR2
Column: pcbi.1010025.s047.xlsx-Sheet1-gene
Caption: Upregulated DEGs (adjusted p-value < 0.05) of GEP 2 in the microglia of the prefrontal cortex dataset.(XLSX)  Click here for additional data file

Genes (129): HSPA1A, DDIT4, LURAP1L, MAX, CCAR2, PLA2G4A, RSU1, TUT1, SERINC2, ANXA2, SYCN, NR1D1, ZEB1, FBXO32, ERRFI1, ZNF365, LTV1, SOX4, ATF5, ZNF165, TMEM200A, VIM, PTGS2, GDF15, MXD1, CTH, CEBPB, ATG12, CREB5, BPIFC, NIBAN1, PALLD, UPP1, TMSB4X, DDIT3, SLC7A11, KPNA2, CLU, SPINK1, JUN, LBH, CDC37L1, ADM, ACTG1, KHNYN, GADD45B, DDR2, ELF3, HERPUD1, DOCK9, MT1E, SLC38A2, SETX, PDIA4, PDPR, SUCO, WIPI1, RHOQ, LRRC37A3, CDKN1A, TUBB6, NFIL3, CELA3B, PLEKHA8, SPHK1, GCG, ARHGEF2, UGDH, SNX16, MAFF, MT1X, SST, MT2A, YES1, TGIF1, CCNG2, TFRC, MT1F, RPIA, CELA2A, KLF6, GHRL, WEE1, TMSB10, GEM, CXCL8, HRK, LDLR, CTRB2, ISG20, GXYLT1, GADD45A, RGCC, SERPINA1, CELA3A, MTFR1, TRIM38, MT1M, KCNMA1, GADD45G, MEIS2, PLEKHO1, FOSL2, HSPB1, PPP1R15A, SLC2A3, RAB11FIP1, TRIB3, FAM241A, CDR2, SOS1, DUSP4, PSAT1, PRSS2, CTRB1, DHRS9, SERTAD1, WIPF2, ATF3, NFKBIA, BNIP2, ZNF326, PNP, MT1G, HSPA5, SLC25A28, ABCB1, REG1A, HMOX1
Column: pcbi.1010025.s035.xlsx-Sheet1-gene
Caption: for the two GEPs and identified 35 and 130 upregulated DEGs, respectively (S8 and **S9**)  Upregulated DEGs (adjusted p-value < 0.05) of GEP 2 identified only using beta cells in the pancreatic islet dataset.(XLSX)  Click here for additional data file

Genes (83): GEM, CREB5, GDF15, RAB11FIP1, CDR2, INS, PTGS2, KHNYN, PDIA4, BPIFC, WIPF2, FBXO32, ATF3, PSAT1, KCNMA1, DUSP4, LRRC37A3, HRK, TUT1, MT1F, WEE1, PNP, ADM, MT2A, TMSB4X, ZNF165, CTH, ACTG1, TMSB10, HSPA5, CCNG2, HERPUD1, DDR2, CDC37L1, NFKBIA, TMEM200A, LURAP1L, SLC2A3, GXYLT1, MXD1, NR1D1, CXCL8, CEBPB, ZNF326, LDLR, RHOQ, SLC7A11, FAM241A, ATF5, PPP1R15A, TRIB3, LBH, UPP1, SLC38A2, HSPA1A, SETX, BNIP2, MT1E, HS3ST2, TFRC, MT1M, RGCC, PLEKHO1, MEIS2, NFIL3, WIPI1, DHRS9, MT1X, DDIT3, GADD45B, NIBAN1, SUCO, ANXA2, HMOX1, MT1G, TGIF1, FOSL2, SERTAD1, GADD45A, MAFF, ISG20, KPNA2, ERRFI1
Column: pcbi.1010025.s029.xlsx-Sheet1-gene
Caption: and 84 significantly upregulated genes specific to GEP 2 (S2 Table) and GEP 7 (**S3 Table**)  Upregulated DEGs (adjusted p-value < 0.05) of GEP 7 in the pancreatic islet dataset.(XLSX)  Click here for additional data file

Genes (192): CYP4B1, ATP13A3, BMP6, ZNF385B, CCDC69, UGDH, ABCA1, ALPL, IGFBP6, PLPP3, DUOX2, SLC25A44, TMTC1, PTX3, SFRP2, IL6, FST, IGF2, KLRD1, PXDNL, SERPINE2, KCNJ2, ARC, SERPINB2, LEPR, MARCHF3, GSN, MAP1LC3C, PLIN2, ADAMTSL3, HHIP, DLK1, PLAT, HEG1, PHF24, HTRA3, GCH1, MYOC, CFD, SNTG1, AKR1C1, ANKFN1, GLP2R, HMCN2, NOX4, NAV2, ALCAM, AKR1C2, EXOSC7, TBX20, EBF2, PCSK5, PLCXD3, PTGS2, ADAMTS4, ADGRE2, EPB41L3, SFRP4, HAS1, JARID2, ZC3HAV1, NCALD, SEMA4A, GRB10, TFPI2, THBD, GREB1, KCNAB1, NLGN1, ANGPTL4, PI16, HIF3A, PCSK6, ADGRG4, PDE10A, GPRC5A, SAA2-SAA4, CCDC80, CCN5, SLC16A7, CDK19, DKK1, WNT9A, DNER, LETM2, ATP1B3, ALDH1A2, COL4A3, SPRR2F, PLA2G2A, ADAP1, UGP2, ADM, ACSM3, SCGB1A1, GALNT15, SHISA6, KLHL29, FABP3, ALKAL2, FOS, KHDRBS3, CAMP, CXCL8, BRINP3, CFAP161, EGR3, GREB1L, SYNPO2, TLL1, ABTB2, EBF1, DEFB1, HMOX1, CXCL2, MT1A, PI3, PLEKHG2, WTAP, GALNT13, CYP4A11, CYP1B1, SFRP1, CRYAB, SGMS2, SORBS1, CCDC3, HP, TNFAIP2, FHOD3, CACNB4, CXCL3, TRH, COL4A4, KCNB2, APOD, CILP, SH3BP5, LDHC, MT1M, PHLDB2, XYLT1, TGFB2, SULF1, SLC16A12, CYP4X1, STEAP4, CXCL1, GPX3, FLNB, ST3GAL5, MT1X, SLPI, CDC42EP4, CLSTN2, TAF4B, ADAMTS5, CXCL14, CD177, PDGFD, SAA1, TNS4, FGF2, DNAJB1, CREB5, ADCY2, ADAMTSL1, KCND2, F3, ANXA8, YPEL2, ACKR3, KIF21A, IGFBP5, MFAP5, IFI27, ACSL4, PITPNC1, VEPH1, SPACA6, TIAM1, MLXIPL, RETREG1, PDZRN4, FNIP2, LONRF3, MYO1E, EYA2, CSF3, CLU, CNTN4, MT1G
Column: pcbi.1010025.s037.xlsx-Sheet1-gene
Caption: upregulated DEGs in GEP 1, 2, and 3 were 234, 494, and 287, respectively (**S11**)  Upregulated DEGs (adjusted p-value < 0.05) of GEP 1 in lung fibroblasts and myofibroblasts.(XLSX)  Click here for additional data file

Genes (366): PIEZO2, SLC6A15, MYH11, PLCL1, MT1M, FGF14, ADGRB3, IL24, TMEM67, RGS2, ATP1B2, GLDN, ZBTB37, ROBO2, R3HCC1L, CEMIP2, TULP2, GK, VEGFC, PTGS2, CXCL11, GIPC2, MEOX2, PGR, SFTPC, ZNF331, GOLGA8N, CXCL10, NEDD4L, HPSE2, DDAH1, NKD1, PPARGC1A, MYBPHL, SFTPA2, TMEM132C, SEMA6A, TNFRSF11B, PDE7B, HIVEP3, ADGRL3, ZNF385D, AP4S1, ZFP14, CYP2B6, PHACTR3, GRM7, VWA2, PTGDS, KCTD16, CCDC68, ZBTB44, FBXL20, CCDC181, AZGP1, MMP19, ANKRD1, VCAM1, TNFRSF10D, PTGR1, RNF152, KCNQ5, IL36R, CCDC200, RP1, BATF, CCL2, PPP4R1, RGS5, IGFBP7, EPHA3, SQSTM1, MILR1, SFTPB, NRCAM, NUP210L, NCAM2, ITGA2, ARG2, FAM47E, HAS2, GRM3, GLRB, ITIH3, ITGBL1, CIMIP6, ADRA1A, PRKCB, HSPB3, RNF122, CDH1, PSMA1, H4C14, FCN3, ZNF541, NIPA1, AASS, GPSM1, SFTPA1, MT1X, LRRN3, C1orf167, FBH1, CD83, POLD3, ZDHHC17, PPM1L, ZSCAN31, SYN3, GRIA1, LRFN5, IL6, TBX5, ERG, CFAP251, CCL11, CACNA2D3, FCHSD2, PCDH15, LGR5, CDC42EP4, SLC4A4, CCL13, HAUS2, SELENOP, GPX3, TRPC4, VWA5B1, CCN2, STAMBPL1, CACNA1D, COQ5, RARB, PLA2G5, ULK4, SPINT2, CASP12, NEBL, PDE4C, SV2B, DCC, MAP6, SOX13, NPAS3, PTN, SLC25A18, TRAP1, GALM, HMGCS1, PRR16, MAP2, DIO1, CXCL9, HTR4, HIF3A, SULT1E1, SPDYA, FSIP1, BTK, HFM1, ELAPOR2, CCDC9B, CCL21, SRSF12, CHRNB3, MAPRE2, LIMCH1, THSD7B, MAMLD1, IER2, NAV2, TPSAB1, PAG1, CRIM1, SERPINE1, CPNE2, DCAF7, FGF10, AFF3, TUBD1, CACNB2, CCL8, COL6A6, COPS4, DTX4, FGD4, OSBPL10, DEPTOR, C7, PIWIL2, F11R, VAV2, COXFA4L2, NEDD9, MROH8, SAA1, DEPP1, SYCP3, CAP2, PAQR7, CADPS, ADGRV1, NFATC2, C9orf152, NPNT, KANK3, IGLL5, ZNF77, HS3ST2, CTSC, FHL5, PREX2, ESRRG, G0S2, ADRA1B, DNAI3, ANO4, PCDH11Y, ANO3, ITGA9, RAPGEF5, BMPER, H2BC5, MID1, COL23A1, ENPP2, ELN, GPC3, FAT3, PPFIA3, KCNC3, ENTPD1, PPP1R14A, TNNT2, SERINC5, CCDC102B, RIGI, C12orf60, CEMIP, PDE4B, ST6GALNAC5, SRGN, CCK, LOC400499, ITGA8, RANBP3L, GPM6B, NFE2L3, SCN7A, PCDH11X, PTGIR, VEGFD, DPP6, CCBE1, JCHAIN, CASS4, ADAMTS9, USP54, PGAP1, COL24A1, DCLK2, RSPO2, DNAH2, ZNF471, PLXNA4, GFOD1, LPL, CD36, CREBL2, SGIP1, HJV, DLGAP1, GADD45G, AOC3, ATF6, PAAF1, MROH2B, ZCCHC14, CYP7B1, ALKAL2, PIK3R3, ADAMTS19, FGFR4, INMT, RRAD, ADAMTS12, SSMEM1, PPFIA2, PDZD9, SPSB2, TRHDE, FMO2, H2AC6, PAPPA, CHI3L2, PDE3B, WIF1, ADAMTS17, IL31RA, PELI1, CCL19, PLEKHG2, GYS1, CDH19, WDR74, SUPT5H, MTO1, PPP1R3C, CTH, THBS1, TENM2, A2M, SYTL3, CADM2, CSMD1, KAT6B, RASD1, GRM1, PDK4, CTTNBP2, ACTN2, NRXN3, COBL, FOS, DPYS, TPSB2, CADM1, CDH13, SERPINB9, LDHC, ERBB4, SCUBE1, CSRP2, CPN1, PPARG, NABP1, ANK3, LRRTM4, APOE, ZNF251, DARS2, LYPD6B, TRPC6, MROH9, MAML3, PDE3A, RAMP1, PFKFB3, INPP4B, TEX14, CLDN5, DSCAML1, TMTC2, CA3, PLPP1, ZSWIM4, BAMBI, RASL11A, RPS6KA5, CACNA1A, COMP, CH25H, ADAMTS8, COPG2, PTCH1, MYO16
Column: pcbi.1010025.s038.xlsx-Sheet1-gene
Caption: Upregulated DEGs (adjusted p-value < 0.05) of GEP 2 in lung fibroblasts and myofibroblasts.(XLSX)  Click here for additional data file

Genes (228): KLHL2, PIEZO2, CACNA1E, RMI1, FGF14, GLIS3, NDST4, CYP24A1, CHSY3, CCDC68, PCDH7, E2F7, GZMB, PPFIA2, SMIM36, TIMP1, COL24A1, GRM3, FDCSP, CXCL13, SMIM13, DCLK2, TGFBI, AREG, KANK4, GZMA, CTHRC1, ALG5, ZC3H3, HOMER1, POLDIP3, MMP16, CHI3L1, F2RL2, PLPP1, CST4, SNTG1, GREM1, COL11A1, CNN1, COL3A1, SYT1, MMP9, SQSTM1, NFATC2, JAG1, ANKH, XYLT1, EEPD1, KIRREL3, NUAK1, ITGA10, HS3ST3A1, CEMIP, RUNX2, CYTL1, PPBP, PRDM1, GFOD1, AFF3, RBFOX1, FCHSD2, SYTL3, CHRNB3, SLC12A8, CLEC18A, ENTPD1, ST6GALNAC5, FNIP2, COL1A1, TWIST1, FBXO32, MMP7, PELI1, FN1, JARID2, MAP4K4, TM4SF1, CCDC102B, NRCAM, ISG15, TLL1, KRT19, RASA2, NEDD4L, PIK3R3, SEMA3A, TOP2A, ZNRF1, ENOX1, EPHA3, VCAM1, UBASH3B, SLC22A3, GALNT13, GK, DCAF7, TNFAIP6, SHISA2, SERINC5, FAT1, HSPA1B, ITGBL1, GIPC2, ENPP1, PIK3CD, NRG3, HDAC9, DACH2, FHOD3, MAPRE2, COBL, CST2, MAST4, COMP, ANO4, ULBP2, MYO1E, CAP2, TNC, PFKFB3, PENK, PDE3B, POSTN, CADM1, TNFAIP3, CLEC18C, MTSS1, LUZP2, ARG2, PDE7B, WT1, PTPN1, MMP1, TEN1, COL10A1, HMCN2, PAPPA, APPL2, ADAMTS6, DDAH1, ADAMTS19, ASPN, PDRG1, PLXNA4, CBL, ACTG2, MMP19, TMEM63C, LOXL2, INHBA, ETV7, RUVBL2, FBXL20, CNKSR3, PAAF1, VEGFC, ANO1, PRLR, ADAM12, SERPINE1, SERPINB2, ADAMTS12, TMTC2, HOPX, MROH9, HSPA1A, IGFL3, KCNMA1, DKK1, CDH2, CAMK1D, PDE3A, HSPH1, IGFBP2, SLC7A10, COL7A1, NXN, ANK3, ACTA2, TENM2, PCSK1N, NCOA3, POU2AF1, RHOQ, COPG2, PPP4R1, PAWR, RANBP17, HECW1, CCL11, GAL, MLLT3, KIAA1217, SULF1, EPYC, THAP4, CST1, ENPP2, DIO2, GPR176, PLEKHG1, APOE, HMGCS1, NALF1, DESI2, RARB, MMP13, EGR3, LGR4, STAMBPL1, ELAPOR2, KIF26B, MMP3, LEF1, CASTOR2, ERG, NRXN3, RAMP1, PTCH1, ZCCHC14, GLIS1, COL12A1, OSBPL10, MMP11, IGFBP3, ARC, PSMA1
Column: pcbi.1010025.s039.xlsx-Sheet1-gene
Caption: upregulated DEGs in GEP 1, 2, and 3 were 234, 494, and 287, respectively (S11–**S13**)  Upregulated DEGs (adjusted p-value < 0.05) of GEP 3 in lung fibroblasts and myofibroblasts.(XLSX)  Click here for additional data file

Paper: PMC9007392
